Paper: PMC10711516
Source: Rummagene, which extracts columns of genes from supplementary tables. Genes are given as human symbols even where the study used another organism, and not in the table's order.

Column: mmc1.xlsx-Table_S1-Table_S1_Primers_used_for_quantitative_Real-time_PCR
Genes (11): ACTB CHKA DGAT2 GNPAT GPAM LIPG LPL PCYT1A PHOSPHO1 PLA2G4A PLD4

Column: mmc1.xlsx-Table_S3-Unnamed_1
Genes (1012): AACS AANAT ABCB6 ABCD3 ABHD12B ABHD17A ABHD5 ABHD6 ABHD8 ABI3BP ACACA ACAT2 ACBD3 ACLY ACMSD ACOT13 ACOT8 ACSBG1 ACSBG2 ACSS2 ACTA1 ACTA2 ACVR1C ADAM28 ADAMTS20 ADAMTS8 ADAMTS9 ADAP1 ADIPOR2 ADPGK ADRA1B ADRM1 AFP AGMO AGPAT2 AGPAT3 AGR2 AGTR1 AGXT AIF1L AIFM2 AK2 AKAP9 AKR1A1 ALB ALDH1A1 ALDH1L2 ALDH3B1 ALG12 ALPK3 ALPL ANGEL1 ANGPTL1 ANGPTL4 ANHX ANKDD1A ANKRD16 ANKRD31 ANKRD6 ANKRD60 ANO10 ANO2 ANXA13 AP2M1 APCDD1 APEH APIP APOBEC1 APOBEC2 APOLD1 APOOL APRT AQP11 ARCN1 AREG ARF4 ARFGAP3 ARG2 ARHGAP25 ARHGAP8 ARHGEF37 ARHGEF7 ARL14 ARL2BP ASB1 ASB13 ASIP ASMTL ASPG ATG9A ATP5F1B ATP5MC3 ATP5PD ATP6V0D1 ATP6V1D ATPAF2 B3GNT7 B4GALNT3 B4GALNT4 B4GALT7 BACE2 BAG3 BAMBI BARX2 BCAS1 BCAS4 BCL11A BCL2L15 BCOR BDKRB2 BEST3 BHLHE41 BLOC1S2 BMF BMPR1B BRI3BP BRICD5 BSN BTD BTG4 BTLA CA6 CACNA2D1 CACNB4 CACYBP CAMK2A CAMKV CAP2 CARHSP1 CAT CBX2 CBX6 CCBE1 CCDC122 CCDC134 CCDC141 CCDC150 CCDC152 CCDC167 CCDC170 CCDC177 CCDC34 CCDC57 CCDC62 CCDC85A CCN1 CCN2 CCNE2 CCNG2 CCR7 CCZ1 CD34 CDH4 CDH9 CDKN1A CDT1 CELF2 CEP126 CEP20 CETP CFAP65 CFAP99 CHAC1 CHCHD2 CHCHD3 CHFR CHKA CHPF CHRM2 CHST1 CHST4 CIITA CIMIP4 CISD1 CITED2 CLCF1 CLCN1 CLCN3 CLPS CLPX CLTB CLTCL1 CMPK1 CMTR2 CNKSR1 CNPY2 CNTN2 CNTNAP2 COG5 COL17A1 COL21A1 COL2A1 COL4A5 COL7A1 COL9A3 COLQ COPA COPB2 COPE COPG1 CORIN CPEB1 CPED1 CPLX2 CPM CPSF4 CPXM2 CREB5 CRYBA1 CS CSMD1 CSNK1G2 CSRP1 CTLA4 CTNNAL1 CTNNBIP1 CTRL CTSD CTXN2 CWH43 CX3CR1 CXCR4 CYGB CYSTM1 DAW1 DBI DCAF6 DCTD DECR2 DENND2D DEPTOR DERL3 DESI1 DEXI DGAT2 DHCR24 DHRS11 DHRS7 DHRS7B DIABLO DIO1 DISP1 DLAT DLD DLEC1 DLGAP1 DLK1 DLST DNAAF19 DNAI2 DNAJB9 DNAJC6 DNASE1L3 DNM1L DNTT DOK5 DOK7 DPCD DPM1 DRC3 DRP2 DSG2 DTD2 DTWD2 DTX1 DUSP14 DUSP22 DUSP26 DUSP3 DUSP8 DZIP1L EDA EDN1 EEA1 EEPD1 EFCAB14 EFCAB5 EFHC2 EIF2S1 EIF3J EIF4EBP1 EIF6 ELAVL2 ELMOD1 ELN ELOVL1 ELOVL2 ELOVL3 ELOVL6 EMC2 ENPP5 ENPP6 ENTREP1 EPAS1 EPB41L3 EPHA2 EPS8L2 EREG ERICH3 ERICH6 ERMARD ESR1 ESRP1 ESRP2 ESS2 ETS2 ETV4 EXD1 EXOC3L1 EXOC4 F8 FABP7 FADS1 FADS6 FAM131B FANCB FASN FASTKD4 FAT2 FAT3 FBXL2 FCSK FDFT1 FDPS FETUB FFAR4 FGD3 FGF6 FHDC1 FICD FIGN FIGNL2 FITM2 FLNB FLRT3 FLT3 FNDC5 FOCAD FOXA1 FRMD7 FRRS1 FRRS1L FST FXYD2 G2E3 G6PC2 G6PD GAB2 GABRA1 GABRB3 GALK1 GAPDH GART GATM GC GCLM GET4 GFUS GHITM GJC2 GLI3 GNB3 GNPAT GOLPH3L GOLT1A GPAM GPI GPLD1 GPR107 GPR171 GPR6 GPR62 GPR65 GPRC5B GRAMD1B GRID2 GRXCR2 GSPT1 GTF2A1L GUCA1C HACD4 HHAT HINT3 HLCS HMGCLL1 HMGCR HMGCS1 HMOX2 HPD HS6ST1 HSD17B12 HSD17B7 HSP90AB1 HSPA5 HSPA9 HSPB8 HSPD1 HTR2B HTRA1 HUS1 IDH1 IDH3A IDO2 IFITM5 IFNLR1 IFT22 IFT25 IGF1 IGFBP2 IGFBP5 IL10RA IL12B IL15 IL18 IL18RAP IL1R2 IL20RA IL2RA IL7R IMMP1L INHBA INO80D INSIG1 INSYN2B IPMK IPO8 ITIH4 ITK IYD JADE1 JPH2 KANK1 KCNIP1 KCNIP4 KCNJ8 KCNS3 KDELR3 KDSR KIAA0040 KIAA0319L KIAA1549L KIF3C KIF5C KLF2 KLHDC8B KLHL14 KNDC1 KPNA6 KRCC1 KXD1 KYNU L3MBTL1 L3MBTL3 LACTB2 LAMA2 LAMC2 LCA5L LCP1 LCT LDHB LEAP2 LEF1 LEPROT LGALS2 LGALS3 LGMN LHX6 LIN7A LIPG LIPI LMBR1L LPGAT1 LPL LRP8 LRRC17 LRRC23 LRRC32 LRRC38 LRRC39 LRRC3B LRRN1 LSS LUM LY86 LYRM1 LYZ MAMDC4 MAP3K15 MAP3K6 MAP7 MAPK4 MAPK6 MARCHF3 MASTL MCM10 MCM8 MCTS1 MDH1 MDH2 ME1 MED8 MEIKIN MEIOB METTL13 METTL15 METTL22 METTL6 MFAP2 MFN1 MFSD2A MGST3 MICAL2 MIGA2 MIMS2 MITD1 MLXIPL MLYCD MMP7 MOGAT1 MORN4 MORN5 MOXD1 MPC1 MPPED1 MRAP2 MRPL10 MRPL33 MRPL48 MRPL58 MRPS23 MRPS25 MSMO1 MTTP MUC13 MUSK MUSTN1 MXRA5 MYB MYCL MYH11 MYL10 MYL9 MYO16 MYOC MYPN N4BP2L1 N4BP2L2 NAALADL2 NACC2 NADK2 NAPEPLD NAXD NCF2 NCOR1 NCOR2 NDRG3 NDST4 NDUFA10 NDUFA7 NDUFB8 NDUFC2 NDUFS3 NDUFS4 NDUFV1 NEFL NEIL2 NFIA NFIL3 NHEJ1 NIM1K NKX6-3 NLGN4X NMNAT2 NMRAL1 NOCT NOM1 NOXA1 NOXO1 NPC1L1 NPLOC4 NPS NPTX2 NQO1 NQO2 NRIP2 NSFL1C NSUN7 NTNG2 NUDC NUS1 NXPH1 OAZ2 OCIAD1 ODAD4 OGDHL OLFM3 OLFM4 OLFML2B ONECUT1 OPA1 OTOP2 OTUD1 OTUD3 OVCH2 OXR1 P2RX2 P2RY13 P2RY8 PAMR1 PAN2 PANK1 PANX2 PAPLN PAQR7 PARP3 PATZ1 PCGF5 PCK1 PCSK9 PCYOX1L PCYT1A PDCL3 PDE1C PDGFRA PDHA1 PDHB PDHX PDK1 PDLIM1 PEBP1 PEF1 PER3 PEX1 PEX11A PEX14 PFKL PGAM1 PGAP6 PGD PGK1 PGM5 PHB1 PHF21B PHKA2 PHLDA2 PHOSPHO1 PI4K2A PIGC PIGH PIGL PIMREG PIP5K1B PITPNB PKD2L1 PLA2G4F PLAAT1 PLD4 PLEC PLEKHJ1 PLIN2 PLP1 PLS1 PLS3 PLXDC1 PMPCB POLL POLR3B PON2 PPA1 PPEF1 PPFIA2 PPIF PPP1R12B PRDM4 PRELP PRIM1 PRKAA2 PRKX PROCR PROK1 PROX1 PRPS2 PRR5L PRSS35 PSMA1 PSMA2 PSMA3 PSMA4 PSMA5 PSMA6 PSMA7 PSMB1 PSMB2 PSMB4 PSMB7 PSMC1 PSMC5 PSMD1 PSMD11 PSMD12 PSMD13 PSMD14 PSMD2 PSMD3 PSMD5 PSMD6 PSMD7 PSME3IP1 PTCHD3 PTGR1 PTP4A3 PTPN11 PTPN5 PTPRR PXYLP1 PYGL PYROXD1 R3HDM4 R3HDML RAB10 RAB17 RAB20 RAB25 RAB26 RAB2A RAB3B RAB5C RAB6A RAB7A RABEP1 RABL3 RALY RASAL3 RASGEF1B RASGRF2 RASL12 RBM24 RBX1 REEP6 RFLNB RFNG RFWD3 RGMA RGN RGS6 RGS7 RHOB RHOC RHOQ RLBP1 RMDN2 RNF144A RNF169 RNF186 RPL23A RPS6KL1 RPTOR RRP36 RSPH3 RTCB RTKN2 RTN4 RUBCNL RUNX2 RWDD4 RXRG S1PR4 SAA2 SAG SAMD11 SAMD12 SAR1B SAT1 SCCPDH SCD SCG2 SCGN SDC2 SDHAF2 SDHC SEC13 SEC14L2 SEC16B SEC22B SEC31B SEC63 SELENOP SELPLG SEMA6B SEMA6D SEPTIN11 SEPTIN4 SEPTIN5 SERGEF SERPINF1 SETBP1 SFR1 SFXN5 SGPL1 SH3BGR SH3GLB2 SHANK1 SHANK2 SHC4 SHISAL1 SIDT2 SIGLEC1 SIK1 SIM2 SKP1 SLBP SLC11A2 SLC12A8 SLC13A3 SLC15A5 SLC16A4 SLC19A1 SLC19A3 SLC1A2 SLC22A3 SLC25A1 SLC25A17 SLC25A33 SLC25A36 SLC25A42 SLC25A43 SLC26A4 SLC27A1 SLC30A1 SLC30A10 SLC30A2 SLC32A1 SLC35D1 SLC35F4 SLC35G2 SLC37A1 SLC38A12 SLC39A11 SLC39A4 SLC39A9 SLC41A3 SLC45A2 SLC45A3 SLC4A10 SLC51B SLC52A3 SLC5A6 SLCO1A2 SLCO4A1 SLIT3 SMAP1 SMOC1 SMPDL3A SMPDL3B SMYD3 SNCG SND1 SNRPA1 SNX3 SNX33 SOX9 SPEF2 SPO11 SPON1 SPRY4 SPRYD7 SQLE SREBF2 SRM SRP54 SRPRA SSPN ST6GAL2 ST6GALNAC1 STAB2 STARD5 STOX1 STX8 STXBP5L SUCLA2 SUCLG1 SUCO SUSD5 SYBU SYCP2 SYNC SYNE1 SYNE2 SYNGR2 TAFA2 TAFA3 TAGLN3 TALDO1 TBL2 TCAIM TDRD12 TEAD1 TECTB TENT5A TET2 TEX261 TFB2M TGFB2 TGFB3 TGM4 THBS1 TIGAR TIMM17A TIMM44 TIMMDC1 TIRAP TKT TLCD1 TLDC2 TM6SF2 TM9SF3 TM9SF4 TMC3 TMCC2 TMCO4 TMED3 TMED6 TMEM106A TMEM132B TMEM233 TMEM254 TMEM259 TMEM40 TMEM41B TMEM61 TMEM69 TMIGD1 TMPRSS4 TMPRSS6 TNFSF11 TOMM20 TOMM70 TOX TP53INP1 TP53INP2 TPI1 TPM1 TPST2 TRAF1 TRAPPC9 TRIM54 TRIM67 TRMT10A TRPM8 TSEN15 TSNARE1 TSPAN1 TSPO TTC36 TTN TWF1 TXK TXN TXNL1 TYW1 UBASH3A UBFD1 UBTD2 UCHL1 UCHL3 UCKL1 UGDH UMODL1 UNC5B UNC93A UPK3A UPP1 USP13 USP14 USP35 VCAM1 VCAN VDAC1 VDAC2 VEGFC VEPH1 VGLL3 VILL VIT VKORC1L1 VMA21 VMP1 VTI1B VWC2L WBP2 WDR27 WFDC1 WIPF3 WNT5B WRN XBP1 XCR1 XKR8 XPNPEP2 XPR1 XYLT1 YES1 YIPF6 ZAP70 ZDHHC9 ZFAND2A ZFAND3 ZFHX4 ZGRF1 ZNF592 ZNF704 ZNF831
